Source: Rummagene, which extracts columns of genes from supplementary tables. Genes are given as human symbols even where the study used another organism, and not in the table's order.

Genes (11): HDAC1, HDAC10, HDAC4, HDAC7, HDAC6, HDAC5, HDAC8, HDAC9, HDAC2, HDAC11, HDAC3
Column: 41467_2024_55378_MOESM7_ESM.xlsx-Figure_6_graphs-HDAC_mRNA_expression

Paper: PMC11695629
